Source: Rummagene, which extracts columns of genes from supplementary tables. Genes are given as human symbols even where the study used another organism, and not in the table's order.

Genes (15): KRT7, MMP2, ZIC2, ASCL2, DNMT3L, KLF17, VIM, RPLP0, TEAD4, GATA3, ELF5, TFAP2C, ITGA2, SDC1, FN1
Column: v319.xml--Target

Paper: PMC10766861
